Paper: PMC7846274
Source: Rummagene, which extracts columns of genes from supplementary tables. Genes are given as human symbols even where the study used another organism, and not in the table's order.

Column: elife-62852.nxml--Mutated_genes
Caption: in each of the DNA repair pathways are linked to distinct genome instability syndromes (**Table 2**)  Human genome instability diseases with age-associated symptomsLMNABANF1WRNRECQL4BLMERCC4XPA-G, XPVCSA, CSB, XPB, XPD, XPGTTDA, TTDN1, XPB, XPDFANCA-FANCWATMPOLD1SPRTNPOLG1
Genes (10): ATM, BANF1, BLM, ERCC4, LMNA, POLD1, POLG, RECQL4, SPRTN, WRN
